Paper: PMC3513187
Source: Rummagene, which extracts columns of genes from supplementary tables. Genes are given as human symbols even where the study used another organism, and not in the table's order.

Column: mv-v18-2770.nxml--Gene; mv-v18-2770.pdf-1-Gene
Caption: CA. Primers for B3GALTL were previously described [11], and novel primers are depicted in **Table 2**  PCR primers designed for mutational analysis of CYP1B1, PITX2, FOXC1, FOXE3, and B3GALTLB3GALTLCYP1B1FOXC1FOXE3PITX2
Genes (5): B3GLCT, CYP1B1, FOXC1, FOXE3, PITX2
